Paper: PMC7920878
Gene lists read by software from the paper's tables and supplementary files (Rummagene). Names were converted to human gene symbols, whatever the organism studied; row order is not kept.

Column: main.nxml--Criteria_Codes; mmc1.docx-5-Criteria_Codes
Caption: using the DIVAYANA formula. The recapitulation of Vector-D calculation results can be seen in **Table 12**  Recapitulation of the results of Vector-D calculationD1D2D3D4D5D6D7D8
Genes (7): C3, C4A, C9, C7, C2, C6, C5
